Paper: PMC6744561 (part 1 of 5)
Source: Rummagene, which extracts columns of genes from supplementary tables. Genes are given as human symbols even where the study used another organism, and not in the table's order.

Column: 41467_2019_12125_MOESM7_ESM.xlsx-BRCA1_201_TCF7_rep1_sorted_peak-Gene_Name
Caption: control and BRCA mutation carriers (Fig. 3a, b, Supplementary Fig. 2b, and Supplementary Data **5**)  Supplementary Data 5
Genes (188): ABCC3, ACAD10, ADAMTSL2, AMIGO1, AMOTL2, AP2A2, APTX, ARFGEF3, ATP6V0C, AXIN2, B4GALNT3, BAGE, BFSP1, BHLHA9, BPNT2, BRD3, BRPF3, BTBD7, C1orf53, CAND2, CAPS2, CDH24, CDK16, CDK5R1, CMTM3, COA4, CSNK1A1, DCTD, DHRS13, DRAP1, DUSP28, EDF1, EDN2, EIF2B4, EIF3B, ELAPOR2, ELF4, ENAH, ENGASE, ERV3-1, EXT2, FAM43B, FANCF, FANK1, FDX1, FGF22, FGF9, FLT1, FNDC3A, FOXP1, FOXP4, FTH1, GFOD1, GIT2, GLIPR1L1, GNB2, GNL3, HPCAL1, HRK, HSD11B1L, HSD17B1, IGFBP4, IKBKG, INO80, IQSEC3, ITSN1, KCNIP2, KDM1A, KDM7A, KLF13, KLF4, KLHL2, KPNA3, L3MBTL1, LATS2, LETM1, MAGI3, MED13L, MED23, METTL5, MIER2, MKNK2, MMEL1, MSH6, MTCL2, MYG1, N4BP1, NAF1, NCBP1, NCLN, NCOR2, NDRG3, NKD1, NLE1, NLGN1, NOG, NOX4, NPAS3, NR4A1, NR4A2, NRBP1, NT5M, NTMT1, NUDT14, OPN3, OTUD1, PACRGL, PDLIM3, PERP, PGRMC2, PHOSPHO1, PHTF2, PLEKHA8, POLRMT, PPP3R1, PRDM1, PRDX4, PTPN21, PTPRS, PUF60, PYGO1, RABGAP1L, RAI1, RAPGEF1, RCAN1, RCOR1, RHOV, RNF213, ROBO1, RPL35, RTL6, SCCPDH, SET, SLC25A10, SLC49A4, SLC4A2, SLITRK1, SMARCA4, SMKR1, SMURF2, SMYD3, SNAPC2, SPACA7, SPAG1, SPAST, SPATS1, SPEN, SPRY2, SPTBN1, SRCIN1, SREBF1, ST8SIA1, STIM2, STK3, TACC1, TANC2, TARS1, TCF7, TEX44, TIMP4, TLNRD1, TMEM108, TNFAIP2, TNFRSF18, TRAF5, TRIM33, TRIM44, TSNAXIP1, TYRO3, UBE2B, UBE2W, UCK2, WNT11, WWC1, XPO5, YAF2, ZDHHC2, ZDHHC9, ZMAT1, ZNF286A, ZNF322, ZNF697, ZNF703, ZNF746, ZNF775, ZNF84, ZNRF3, ZP3

Column: 41467_2019_12125_MOESM7_ESM.xlsx-BRCA1_448_TCF7_rep1_sorted_peak-Gene_Name
Caption: control and BRCA mutation carriers (Fig. 3a, b, Supplementary Fig. 2b, and Supplementary Data **5**)  Supplementary Data 5
Genes (320): AAAS, ABLIM2, ACOT11, ACSBG2, ACVR1C, ADAT1, ADCK1, AGFG2, ALDH2, AMDHD1, ANKRD30BL, ANKRD46, AOPEP, AP3M1, APCDD1, APTX, ARHGAP31, ARID3B, ARL2, ARNT, ARPP19, ARRDC2, AXIN2, AZIN1, B9D2, BACH2, BAHCC1, BAIAP2, BBS9, BCL11A, BCL6, BCL9, BCL9L, BCOR, BHLHA9, BHLHE40, C10orf88, CCND1, CCR7, CD2BP2, CD7, CDC14B, CDH24, CDK13, CDK5R1, CDKN2AIP, CEP57, CEP63, CHP1, CHST15, CIMAP3, CIMIP1, CKS1B, CLSTN3, CNN2, COA4, COA8, COL18A1, COL4A1, COTL1, CPEB2, CPPED1, CSNK1A1, CTIF, CTSB, CUEDC2, CYP2S1, DGCR6L, DIAPH2, DLG2, DLK1, EEF1D, EFR3B, EIF2B4, ENGASE, ERGIC1, EVA1C, EVL, FAAP20, FAM222A, FBXO46, FGF8, FIP1L1, FKBP5, FOSL2, FOXP1, FPGS, FTL, FUNDC2, FYB1, FZD9, GCNT1, GGH, GLS2, GPAT4, GRHL3, GSK3A, GTF2I, H3-3A, HAUS8, HES1, HEXB, HINT3, HIP1, HLX, HNRNPU, HOXC5, HSPA13, HSPA4, HUWE1, IER3, IER5, IGDCC3, IL40, ING1, INKA2, IRAK1BP1, IRF7, ISM2, ITPR1, ITPRID2, ITPRIP, KCNB1, KCNE1, KDM7A, KIF2A, KIF5B, KLF4, KLF6, KLHL3, KLK6, KRT80, LENG1, LRP1, MAGED2, MAML1, MAP3K1, MBD6, MC1R, MED1, MIA3, MINDY2, MLLT6, MMP2, MRPL14, MSX2, MT1X, MYCL, MYO1B, MYO1D, NAALADL2, NAB1, NATD1, NAV2, NCAPD3, NCF4, NCOR2, NDC1, NDNF, NELFCD, NEURL1B, NFATC4, NFIA, NIBAN1, NKD1, NKX1-1, NOG, NOS1AP, NOTUM, NPAS3, NR1D1, NR1D2, NR4A1, NRBP1, NTMT1, NUP160, NXF1, NXPH3, OAZ2, OBP2B, OGDH, ORC4, PACS1, PACSIN3, PANK1, PAQR7, PCGF6, PCNP, PDIA4, PDLIM4, PDPK1, PDXK, PDYN, PEMT, PFDN4, PHOSPHO1, PIM1, PLCG1, PLEKHA8, PLEKHO2, PLXNB1, PMF1, PNPLA2, POLRMT, PPDPF, PPID, PPP1R3E, PPP5C, PRKAR1A, PROSER3, PRP4K, PSD3, PSMA6, PTPRG, PUM2, PXDC1, PXYLP1, PYGO1, QPCTL, RAB3D, RABEP2, RASSF10, RBM6, RCC2, REV3L, RNF44, RPL21, RPS27, RTCB, SAMD9, SCRT2, SDCBP, SGPP1, SHB, SHROOM1, SIAH1, SKA2, SLC25A10, SLC25A27, SLC25A28, SLC2A4, SLC30A1, SLC38A2, SLC3A2, SLC45A4, SLC4A2, SLX4, SMARCA4, SMIM13, SMIM29, SMPD3, SMURF2, SNAPC4, SNRPC, SORBS1, SP5, SP6, SP9, SPEN, SRD5A3, SREBF1, SRSF1, SSR2, ST3GAL2, STXBP2, SUPT4H1, SWSAP1, TACC1, TASOR2, TBC1D14, TCF4, TCF7, TEX44, TFAM, TGIF1, TMEM177, TMEM192, TMEM222, TMEM41B, TMEM51, TMEM98, TMX4, TNRC18, TRAPPC4, TRIM8, TSKU, TSPAN13, TTC8, TXN2, UBALD2, UBASH3B, UBE2D2, UBQLN1, UPF3A, UQCRHL, USP22, VPS13C, VWA1, WNT11, XXYLT1, YAF2, ZBTB4, ZFHX3, ZKSCAN5, ZMIZ1, ZNF211, ZNF324, ZNF441, ZNF443, ZNF503, ZNF583, ZNF703, ZNF706, ZNF775, ZNF823, ZNF829, ZNF850, ZNRF3, ZSCAN9, ZSWIM6

Column: 41467_2019_12125_MOESM7_ESM.xlsx-BRCA2_156_TCF7_rep1_sorted_peak-Gene_Name
Caption: control and BRCA mutation carriers (Fig. 3a, b, Supplementary Fig. 2b, and Supplementary Data **5**)  Supplementary Data 5
Genes (328): ABHD6, ACSS1, ACTG1, ADAMTS14, ADRA1D, AFG2B, AGMO, AGTR1, ALDH1A3, ALDH1B1, ALPK1, ANHX, ANKRD30A, ANKRD62, AP5Z1, APLN, ARC, ARHGAP22, ARX, ATP6V0A2, ATP6V1C2, ATXN1, AXIN2, B3GNT5, BAGE, BAHCC1, BBX, BCAP29, BCL2L11, BEND5, BHLHA9, BLOC1S2, BMI1, BNC2, BTAF1, C1QL1, C2CD4B, C5orf24, C5orf47, CACNA1G, CACNB4, CATSPER2, CCDC149, CD58, CD82, CDH11, CDH7, CDKL2, CDKN2AIP, CDYL2, CELF4, CENPF, CEP162, CES1, CHAC2, CHST2, CHTF8, CIB1, CLCA4, CLEC18B, CLINT1, CNIH4, CNMD, CNOT3, COBL, COL16A1, CREB3, CSMD1, CSNK1A1, CSPP1, CUL1, CWH43, CYFIP2, DAB2IP, DACT1, DBNDD2, DCAF12L1, DDX18, DEDD2, DIXDC1, DMRTA1, DMRTA2, DNAJC1, DNMBP, DNMT3A, DPYSL4, DUSP3, DYNC2I1, DYNLRB1, EEF1D, ELOVL6, ENTREP2, EPHA6, EPPK1, ERICH1, EZHIP, F7, FANCD2OS, FANK1, FAT1, FGF4, FGF8, FGGY, FKBP5, FOXD2, FOXE1, FOXP2, FZD2, GABRA5, GADD45B, GATA2, GATM, GLUD1, GNA12, GNAS, GPHRB, GPR25, GPR39, GRHL1, GRHL2, GSR, GSTO1, GTF3A, GYPC, HINT3, HIVEP2, HMGN1, HTATSF1, IDI1, IDS, IL24, ING5, INTS6, IRF7, IRS4, ITGB3BP, ITM2A, JADE1, JARID2, JPH4, KAT6B, KBTBD11, KCND3, KCNN3, KIF4B, KL, KLF4, KLHL14, KRT1, LARP1, LBH, LCORL, LEMD2, LMNTD1, LPGAT1, LRFN5, LRG1, LRRC72, MAGEL2, MBNL1, MBTPS2, MCUR1, MECP2, MEX3B, MMD, MTNR1B, MTURN, MYH14, NBAS, NCKAP1L, NFYA, NIPAL4, NLGN1, NPY4R, NR4A1, NSMAF, NTMT1, NUAK1, NUDT18, NXT2, OGDH, OLFML2A, OPCML, OPHN1, OTX2, PAFAH1B1, PAIP2, PALM2AKAP2, PAPPA2, PCTP, PDCD2, PDGFD, PDXDC1, PDZD2, PDZD7, PHF21B, PHIP, PIWIL1, PLAGL1, PLEKHA3, PLEKHH1, PLIN5, PLOD2, PLXNB1, POU4F2, PPM1B, PPP4R3C, PRDM10, PRR12, PSAP, PSMB7, PTMA, PXDC1, PXDNL, R3HCC1, RAB11FIP3, RAB11FIP5, RAB23, RAB31, RAB3IP, RBKS, REPS2, RFPL4B, RFX7, RGPD3, RGS10, RGS7, RIPK2, RNF19A, ROBO2, RPL15, RPRML, RPTN, RREB1, RRP8, SALL3, SAMD14, SARAF, SCAI, SCGB1C1, SDCBP, SEMA3D, SGPP1, SH2B3, SH3PXD2B, SH3RF3, SLC10A4, SLC17A5, SLC17A7, SLC19A1, SLC25A10, SLC25A16, SLC2A9, SLC35F2, SLIT2, SMAD7, SMARCC1, SMIM20, SMIM8, SNAPC1, SOCS1, SOCS3, SPAG9, SPEN, SPPL3, SPRY2, SPSB4, SS18, SSMEM1, ST14, ST6GALNAC3, STARD3NL, STK35, SUCLG2, SYNRG, TAF10, TASOR2, TBC1D5, TBC1D9, TBX15, TBX19, TCF7, TCN1, TES, TFAP2E, THNSL2, TLX3, TMEM116, TMEM174, TMEM214, TMEM50B, TMPRSS2, TNFSF11, TOP6BL, TP53I11, TP53TG3, TPTE, TRIM8, TRPM4, TSPAN4, TSPAN8, TTC8, UBE2E3, UBN2, UNC13B, USP22, USP3, VIT, VPS54, VTI1B, WAC, WARS2, WDR47, WRAP73, WSCD1, YAF2, YBX1, YWHAH, ZBED11, ZBTB14, ZDHHC9, ZIC4, ZNF516, ZNF575, ZNF775, ZNF865, ZYG11A, ZZZ3

Column: 41467_2019_12125_MOESM7_ESM.xlsx-BRCA2_393_TCF7_rep1_sorted_peak-Gene_Name
Caption: control and BRCA mutation carriers (Fig. 3a, b, Supplementary Fig. 2b, and Supplementary Data **5**)  Supplementary Data 5
Genes (166): ABHD2, ACSBG2, ACSM6, ALG9, ANXA6, AP3M1, ARHGAP24, ARNT, AXIN2, BANF2, BHLHA9, BHLHE40, BPIFB4, CAPN7, CATSPER2, CBL, CD2BP2, CD7, CDK5R1, CFAP157, CKS1B, CLASP2, CLK1, CLXN, CNNM2, CPN2, CSNK1A1, CTIF, CTSB, CUEDC2, CWH43, DDX46, DGKB, DISP1, DLEC1, DNAJB6, DPH6, DSC1, DUSP9, EEF1D, EIF2B4, EML4, EPPK1, EZH2, FERMT2, FKBP5, FOSL2, GALNT16, HES1, HINT3, HNF4G, HSPA4, IFT88, INCENP, INSYN2A, ITGB1, JUNB, KDM2B, LRRC4C, MAGED2, MBD6, MIDN, MMEL1, MYO9B, MYOF, NAB1, NCOA3, NCOR2, NELFCD, NKD1, NR4A1, NRBP1, NTMT1, OGDH, OR13A1, PAAF1, PDIA4, PDP1, PHOSPHO1, PMPCB, PNPLA2, PPIH, PPP1CB, PRP4K, PRPS2, PTPN14, PTPRG, QKI, RAP2B, RAPGEF6, RAPH1, RBFOX1, RBM6, RCOR1, RFX7, RGS10, RHEB, RHEX, ROBO2, RPS27, RPS6KA2, SAMD9, SAMTOR, SGPP1, SH3BGRL2, SH3GL1, SHISAL1, SLC17A7, SLC23A2, SLC2A4, SLC38A2, SLC3A2, SLC4A2, SMIM29, SMPD3, SMYD3, SNAPC4, SP5, SPEN, SRSF1, STK17A, STXBP2, SUPT4H1, SWSAP1, TACC1, TAF1, TANK, TBC1D16, TCF7, TEAD1, TGIF1, TIMP4, TLE6, TMEM242, TMEM41B, TP53TG3B, TRIM31, TRIM8, TTC8, TTLL12, TUBB, UBALD2, UBIAD1, UBL7, USP9X, VANGL1, WNT11, XRN2, YAF2, YWHAQ, ZBTB16, ZBTB20, ZKSCAN5, ZMYND11, ZNF416, ZNF441, ZNF521, ZNF703, ZNF716, ZNF730, ZNF775, ZNF780A, ZNF823, ZNF829, ZNRF3, ZSCAN9

Column: 41467_2019_12125_MOESM7_ESM.xlsx-Normal_309_TCF7_rep1_sorted_pea-Gene_Name
Caption: control and BRCA mutation carriers (Fig. 3a, b, Supplementary Fig. 2b, and Supplementary Data **5**)  Supplementary Data 5
Genes (1796): A4GALT, AAAS, AACS, ABCC3, ABHD16B, ABHD17B, ABHD2, ABLIM2, ACAA1, ACBD3, ACBD6, ACOT1, ACOT11, ACSBG2, ACSL4, ACTB, ACTG1, ACTL7B, ACVR1, ACVR1C, ACVR2A, ACYP2, ADAM17, ADAM2, ADAMTS8, ADAMTS9, ADCK2, ADGRG1, ADI1, ADO, ADRM1, AGFG2, AGK, AGPAT1, AGPAT3, AGRN, AGTRAP, AIFM1, AJUBA, AKAP8, AKIRIN2, AKR1E2, AKT2, ALDH2, ALG9, AMDHD1, AMDHD2, AMER3, AMFR, AMOTL2, ANGEL1, ANKAR, ANKMY2, ANKRD17, ANKRD33B, ANKRD37, ANKRD39, ANKRD46, ANKRD50, ANO7, ANP32A, ANP32E, AOPEP, AP1S2, AP2B1, AP3M1, APCDD1, APLF, APLP2, APOLD1, APTX, AQP11, ARAP2, ARCN1, ARF4, ARFGAP2, ARFGEF3, ARHGAP12, ARHGAP29, ARHGAP31, ARHGAP45, ARHGDIA, ARHGEF17, ARHGEF28, ARHGEF7, ARID1A, ARID1B, ARID3B, ARID4B, ARK2C, ARL4C, ARL5A, ARL8B, ARMC10, ARNT, ARNT2, ARPC2, ARPP19, ARRB2, ARSD, ART5, ASB2, ASCL2, ASF1A, ASPSCR1, ASXL1, ATF1, ATF2, ATF3, ATG101, ATIC, ATL2, ATOH8, ATP13A2, ATP1B1, ATP1B3, ATP23, ATP2A2, ATP6V0A4, ATXN7L3, AUNIP, AURKAIP1, AUTS2, AVPI1, AXIN2, AZIN1, B3GAT3, B3GNT7, B4GALNT4, B9D2, BACH1, BACH2, BAHCC1, BAHD1, BAP1, BASP1, BAZ1A, BBS9, BCL11A, BCL2L1, BCL3, BCL6, BCL9, BCL9L, BCLAF1, BCOR, BCS1L, BHLHA9, BHLHE40, BHLHE41, BIRC2, BIRC6, BLMH, BMF, BMI1, BMP1, BMP2K, BMPR1A, BNIP3, BRAF, BRD10, BRI3, BRPF1, BSG, BTAF1, BTG3, BUB3, BUD13, BZW1, C10orf143, C10orf88, C14orf132, C14orf93, C19orf44, C19orf47, C1QTNF6, C1orf35, C1orf53, C2CD2, C2CD2L, C2CD4A, C2CD4D, C8orf58, C8orf88, CA8, CABLES1, CACFD1, CACNA1C, CACNA1I, CACUL1, CALCOCO2, CAMK2G, CAMSAP1, CAMSAP2, CASC3, CASP7, CASP9, CAST, CASTOR1, CASZ1, CAT, CBR4, CBX3, CCDC106, CCDC120, CCDC34, CCDC6, CCDC60, CCDC85B, CCDC88A, CCDC97, CCHCR1, CCM2, CCM2L, CCND1, CCND2, CCNE1, CCNL1, CCNQ, CCR7, CCSER2, CCT8L2, CD2BP2, CD34, CD44, CD55, CD7, CD82, CD9, CDADC1, CDC14B, CDC34, CDC42EP1, CDC42EP4, CDCA4, CDH1, CDH23, CDH24, CDH3, CDH8, CDK13, CDK14, CDK17, CDK2, CDK2AP1, CDK5R1, CDK6, CDKN1A, CDKN1C, CDKN2AIP, CDKN2B, CDR2L, CDS1, CDSN, CEBPA, CENPH, CEP112, CEP131, CEP135, CEP41, CEP43, CEP63, CEP95, CERT1, CES4A, CFAP57, CFAP68, CFAP97, CGGBP1, CHAMP1, CHD9, CHKA, CHMP4A, CHMP4C, CHP1, CHRAC1, CHST15, CHSY1, CIAO2A, CIMAP3, CIMIP1, CIMIP6, CIPC, CIRBP, CISH, CKAP5, CKS1B, CLASP1, CLASP2, CLCF1, CLDN15, CLIC1, CLIC4, CLIP2, CLK2, CLPTM1L, CLPX, CLSTN3, CLU, CLXN, CMC2, CMIP, CMTM7, CNIH1, CNN1, CNN2, CNN3, CNOT8, CNTRL, COA6, COA8, COL18A1, COL1A1, COL26A1, COL4A1, COL6A2, COL7A1, COL9A2, COL9A3, COMP, COQ4, CORO1C, COX20, COX5B, CPAP, CPD, CPEB4, CPN2, CPPED1, CPSF4, CPT1A, CRABP2, CREB1, CRELD1, CRIP2, CRISPLD2, CROCC, CRTAP, CS, CSAD, CSF1, CSNK1A1, CSNK1D, CTCF, CTDSP1, CTDSP2, CTDSPL2, CTIF, CTSB, CTXN1, CUEDC2, CUX1, CWC27, CWH43, CXXC5, CYBC1, CYC1, CYP11A1, CYP24A1, CYP2S1, DAB2IP, DAGLB, DBI, DBX1, DCAF12L1, DCXR, DDB2, DDHD2, DDRGK1, DDT, DDX5, DEAF1, DEFB112, DEK, DENND1A, DENND4C, DEPDC4, DERL1, DGCR6L, DGKH, DIAPH1, DIP2C, DIPK2A, DISC1, DKK3, DLC1, DLGAP4, DLK1, DLX3, DLX4, DMAC2L, DMTN, DNAJB1, DNAJB12, DNAJC27, DNAJC7, DNAJC9, DNLZ, DNMT1, DNMT3A, DNMT3B, DOLPP1, DORIP1, DOT1L, DPP8, DPP9, DPY19L4, DRAP1, DSCC1, DSP, DTNBP1, DUS3L, DUSP16, DUSP4, DUSP7, DVL2, DYNC1I2, DYNC2I2, DYNLL2, EDN2, EEF1D, EEIG1, EFHD1, EFHD2, EFR3B, EGFR, EGLN3, EGR3, EIF2B4, EIF3D, EIF4E, EIF4E2, EIF5A, EIPR1, ELK4, ELMO2, ELOVL5, ELP1, EML4, EMP3, EMSY, ENAH, ENG, ENGASE, EPAS1, EPC2, EPHA2, EPHB3, EPHB4, ERAL1, ERBB2, ERMARD, ERO1A, ERRFI1, ESYT2, ETFBKMT, ETV4, ETV6, EXD3, EXT1, EXTL3, EZH2, EZR, F7, FAAP20, FAM107B, FAM120A, FAM168A, FAM178B, FAM181A, FAM204A, FAM219B, FAM222A, FAM227B, FAM229B, FAM76B, FAM89B, FARP1, FAS, FBLN1, FBLN7, FBN3, FBRSL1, FBXL16, FBXL3, FBXO31, FBXO42, FBXO46, FBXO9, FDX1, FEM1B, FEM1C, FGF18, FGF22, FGF8, FGFR2, FGFRL1, FHL1, FHL2, FHOD1, FICD, FIP1L1, FIZ1, FKBP5, FLT3LG, FLVCR2, FMNL1, FMNL2, FNDC11, FNDC3A, FNIP1, FOSB, FOSL2, FOXD2, FOXJ1, FOXJ3, FOXK1, FOXN3, FOXP1, FOXQ1, FRAS1, FRAT2, FRMD3, FSCN1, FST, FSTL1, FTH1, FTL, FUNDC2, FUT5, FZD10, FZD9, FZR1, GAA, GADD45B, GALE, GALNT7, GAN, GAPVD1, GAS1, GAS2L1, GAS6, GAS7, GATAD2B, GATB, GCA, GDF15, GDI2, GGA2, GGH, GIT1, GLI2, GLI3, GLYR1, GM2A, GNA12, GNA13, GNB1, GNG8, GNGT2, GOLGA2, GOLGA6L7, GOLGA7, GOLIM4, GORASP2, GOSR2, GPANK1, GPAT4, GPCPD1, GPI, GPR135, GPR137, GPR153, GPR176, GPR20, GPR3, GPR37L1, GPR4, GPR62, GPRIN1, GPSM3, GPX1, GRAMD1A, GRHL2, GRIK4, GRIP2, GSC, GSE1, GSG1L, GSK3A, GSK3B, GSN, GSPT1, GSTP1, GTF2I, GUCD1, GUK1, GXYLT1, H2AC15, H2AZ1, H2AZ2, H3-3A, HACD2, HAGH, HAS3, HAUS8, HCFC2, HDAC11, HEBP2, HECTD1, HECW2, HELZ, HEMK1, HES1, HES7, HEXB, HEXIM1, HINT3, HIP1, HIVEP1, HIVEP2, HJV, HMGA1, HMGA2, HMGB1, HMGN1, HNRNPA0, HNRNPC, HNRNPD, HNRNPH3, HNRNPL, HNRNPLL, HNRNPU, HNRNPUL1, HOOK2, HOXA10, HOXA5, HOXA6, HOXC5, HPCAL1, HPF1, HPS3, HRH1, HRK, HROB, HSD11B1L, HSD17B12, HSD17B8, HSDL2, HSP90AA1, HSPA1A, HSPA4, HSPG2, HTT, HYAL2, IBA57, ID4, IER2, IER3, IER3IP1, IER5, IER5L, IFFO2, IFRD1, IFT140, IFT88, IGDCC3, IGIP, IGSF22, IGSF3, IL15RA, IL16, IL17B, IL2RA, IL40, IL4I1, IL6ST, IMPDH1, ING1, ING3, ING4, INKA2, INO80D, INPP5A, INTS1, INTS9, INVS, IPO7, IPO9, IRAG1, IRAK4, IRF1, IRF2, IRF2BPL, IRF7, IRS2, ISM2, IST1, ITGB1, ITGB2, ITGB6, ITGB8, ITPK1, ITPR2, ITPRID1, ITPRID2, ITPRIP, JAK1, JARID2, JDP2, JMJD1C, JMJD4, JMJD6, JPT1, JUNB, KANK2, KAT2B, KAT5, KAT6B, KATNBL1, KBTBD2, KBTBD4, KBTBD6, KCNE1, KCNH8, KCNK5, KCNT1, KCP, KCTD11, KCTD15, KDM2B, KDM6B, KDM7A, KDM8, KHDRBS1, KHDRBS3, KIAA0513, KIAA1614, KIAA2013, KIF2A, KIF3B, KIF3C, KIF5B, KIF9, KLF10, KLF11, KLF13, KLF15, KLF2, KLF3, KLF4, KLF6, KLF7, KLF9, KLHDC2, KLHDC9, KLHL18, KLHL25, KLHL26, KLK5, KLK6, KMT2D, KMT5B, KMT5C, KRABD5, KRAS, KREMEN1, KREMEN2, KRT17, KRT37, KRT80, KRTAP5-11, KTI12, KYAT3, L2HGDH, LAMA1, LAMA3, LAMC1, LAMP1, LAMP3, LAMTOR2, LAPTM5, LARGE2, LCORL, LDB3, LEF1, LENG1, LFNG, LGALSL, LGR4, LGR6, LHFPL2, LHPP, LIN54, LMAN1, LMLN, LMNA, LMX1A, LNPEP, LNPK, LONP1, LPGAT1, LRP1, LRRC24, LRRC27, LRRC45, LRRC73, LRRC74A, LRRC8A, LRRFIP1, LRRN4, LSM14A, LTAP1, LTBP4, LTO1, LUC7L, LUZP1, LYPD3, LYSMD2, LYSMD4, LYST, LZTS1, MAB21L4, MACF1, MAD2L1BP, MAFA, MAFB, MAFF, MAFK, MAGED2, MAML1, MAMSTR, MANF, MAOB, MAP1B, MAP1LC3B, MAP3K1, MAP3K11, MAP3K4, MAP3K9, MAPK1IP1L, MAPK6, MAPKAPK2, MAPKAPK3, MAPKBP1, MAPRE1, MARCKSL1, MARK3, MBD6, MBOAT2, MC1R, MCAM, MCC, MCCC2, MCM9, MCOLN1, MDK, MDM4, MEAF6, MED1, MED13L, MED14, MED20, MEDAG, MEF2A, MEGF9, MEST, METAP1, METTL21A, METTL25B, METTL27, METTL4, MEX3B, MGAT4A, MIA3, MICAL2, MICOS10-NBL1, MICU1, MIDEAS, MIDN, MINDY2, MIXL1, MKLN1, MKNK2, MKRN2, MLLT10, MLLT6, MLST8, MLXIP, MNT, MNX1, MOB3B, MOSMO, MPHOSPH6, MPP2, MPRIP, MRPL14, MRPL33, MRPL48, MRPS18C, MRPS23, MRTFA, MSANTD2, MSI2, MSL1, MSX1, MSX2, MT1X, MTA2, MTCH2, MTDH, MTF2, MTMR2, MTR, MTRFR, MTSS2, MTURN, MTX3, MUCL3, MVB12B, MYBPC3, MYCL, MYEOV, MYH9, MYO10, MYO15B, MYO18B, MYO1D, MYO1E, MYOZ3, N4BP1, NAA50, NAALADL2, NAB2, NAGLU, NANOS1, NANP, NAP1L4, NARF, NATD1, NAV2, NBPF1, NBPF3, NCAM1, NCAPD3, NCF4, NCOA5, NCOR2, NDC1, NDFIP1, NDNF, NDRG1, NDRG2, NDRG3, NDUFA10, NDUFB11, NDUFS8, NDUFV1, NDUFV2, NEK2, NEK7, NELFCD, NEO1, NEU1, NEURL1B, NFATC2, NFIA, NFIB, NFIL3, NFKBIA, NFYC, NHEJ1, NHERF2, NIBAN1, NID1, NINJ2, NKAIN1, NKD1, NKX1-1, NLRX1, NOBOX, NOG, NOL11, NOL4L, NOS1AP, NOTCH2, NOTCH4, NOTUM, NPAS3, NR1D1, NR4A1, NR4A3, NRBP1, NRBP2, NREP, NRXN3, NSD2, NSMCE4A, NTMT1, NTN1, NTN5, NTPCR, NUAK2, NUDT15, NUDT3, NUDT4, NUP155, NUP160, NUP42, NXF1, OAT, OAZ2, OBP2B, OGA, OGDH, OGG1, OIP5, OLFM2, ORC1, OSBPL9, OSCP1, OSGEP, OSGIN2, OSMR, OTOS, OTUB1, OXER1, P3H1, PAAF1, PABPC1, PACS1, PACSIN2, PAFAH1B1, PAIP2B, PALD1, PALS1, PAM16, PANK1, PANX1, PANX2, PAQR7, PARD3, PARD3B, PARD6B, PARS2, PATL1, PAX7, PBRM1, PCBP2, PCBP4, PCIF1, PCNP, PCNX1, PCNX2, PDCD2L, PDE4DIP, PDGFC, PDHB, PDIA3, PDIA4, PDLIM4, PDPN, PDRG1, PDXDC1, PDXK, PDYN, PDZD8, PEMT, PEX14, PEX3, PEX39, PFDN4, PFN3, PGAP2, PGM2L1, PGPEP1, PGPEP1L, PHC2, PHETA1, PHF13, PHF19, PHF23, PHLDA1, PHLDA3, PHLDB3, PHOSPHO1, PHTF2, PHYKPL, PIGF, PIGU, PIK3C2B, PIK3CB, PIM2, PIP5K1A, PITHD1, PITRM1, PKNOX1, PLAGL2, PLB1, PLBD2, PLCG1, PLD2, PLD4, PLEKHA1, PLEKHA8, PLEKHG4, PLEKHG5, PLEKHO1, PLEKHO2, PLGRKT, PLSCR3, PLXNA1, PLXNA2, PLXNB1, PNPLA2, PNPO, POFUT4, POLD4, POLR1G, POLR2A, POLRMT, POU2AF1, PPDPF, PPID, PPIF, PPIH, PPM1A, PPM1K, PPP1R12B, PPP1R14C, PPP1R3B, PPP1R3E, PPP1R3F, PPP2R5B, PPP3CC, PPP4R1, PPP4R2, PPP5C, PRC1, PRDM10, PRDM2, PRDX2, PREX1, PRKACB, PRKAR1A, PRKD3, PRKDC, PRMT8, PRNP, PROC, PROCA1, PROS1, PRP4K, PRPF8, PRR12, PRXL2C, PSD3, PSIP1, PSMA6, PSMD1, PSMD3, PSMD4, PSMD8, PSRC1, PSTK, PTCH2, PTEN, PTGES3, PTGFRN, PTGS1, PTP4A3, PTPRA, PTPRG, PTPRK, PTPRU, PTX3, PUF60, PUM1, PUM2, PUM3, PUSL1, PXDC1, PXDN, PXYLP1, PYGB, PYGO1, QSER1, RAB11FIP3, RAB11FIP5, RAB33B, RAB35, RAB3D, RAB3IL1, RAB40C, RAB7A, RAB8A, RABEP2, RABGAP1, RABIF, RAD17, RAD18, RAI1, RALGAPA2, RALGAPB, RANBP9, RAP1GAP, RAP1GDS1, RAP2B, RARA, RASA2, RASA3, RASGRP4, RASL11A, RASSF5, RAVER1, RBM14, RBM15B, RBM17, RBM38, RBM39, RBM48, RBM6, RBMS1, RBPJ, RBX1, RCAN1, RCAN3, RCC2, RCN3, RCOR1, RCOR3, RDH13, REEP2, REPIN1, RERE, REV1, REV3L, RFX1, RFX7, RGS12, RHBDD1, RHBDL1, RHEB, RHEBL1, RHOA, RHOBTB1, RIN2, RIPK1, RIPK4, RNF11, RNF182, RNF187, RNF19A, RNF19B, RNF24, RNF38, RNF4, RNF44, RNPS1, ROBO2, ROCK1, ROCK2, ROR2, RORA, RP2, RPGR, RPL21, RPL37A, RPL38, RPLP1, RPS15, RPS27, RPS6KC1, RRP1B, RSBN1, RSRC1, RTCB, RTKN, RTN4RL1, RTRAF, RUFY1, RUFY2, RUFY4, RUNX1, RUNX3, RWDD3, RXRB, RYK, S100A10, SACK1C, SAMD1, SAMD9, SAMHD1, SARAF, SAV1, SBDS, SBK1, SC5D, SCAPER, SCARA3, SCARB1, SCD, SCLY, SCML1, SCRT2, SCYL1, SDC1, SDCBP, SDE2, SDK1, SEC22C, SEC24C, SECISBP2, SEMA3C, SEMA3F, SENP3, SEPHS1, SERF2, SERPINB1, SERPINB8, SERPINE2, SERPINH1, SERTAD1, SERTAD2, SERTAD3, SESTD1, SF3A1, SF3A3, SFMBT1, SFN, SFRP2, SGK1, SGPP1, SGPP2, SH2D6, SH3BGRL2, SH3BP4, SH3PXD2A, SHANK1, SHB, SHC2, SHC3, SHC4, SHISA5, SIAH1, SIAH2, SIK1, SIL1, SIPA1, SIPA1L3, SIRT1, SIX4, SKA2, SKI, SKIDA1, SKIL, SKP1, SLA, SLBP, SLC19A1, SLC1A3, SLC22A23, SLC22A4, SLC25A1, SLC25A10, SLC25A23, SLC25A28, SLC25A35, SLC25A36, SLC25A51, SLC29A3, SLC2A1, SLC2A4, SLC30A1, SLC30A3, SLC34A1, SLC35C1, SLC35E4, SLC36A1, SLC37A4, SLC38A2, SLC39A6, SLC3A2, SLC41A2, SLC44A1, SLC45A1, SLC45A3, SLC47A2, SLC4A2, SLC61A1, SLC6A9, SLC7A7, SLCO2A1, SLFN12L, SLX4, SMAD1, SMAD2, SMAD3, SMAD6, SMARCA4, SMARCB1, SMARCC1, SMARCE1, SMCO4, SMDT1, SMIM13, SMIM21, SMIM29, SMIM35, SMNDC1, SMO, SMPD1, SMPD3, SMURF2, SNAI1, SNAI2, SNAI3, SNAP25, SNAPC2, SNAPC3, SNAPC4, SNED1, SNRK, SNRNP70, SNRPA, SNRPC, SNRPD2, SNRPD3, SNRPN, SNX25, SNX3, SOCS2, SOCS3, SORBS1, SOX12, SOX13, SOX14, SOX4, SOX8, SP1, SP4, SP5, SP6, SP8, SP9, SPAG1, SPAG4, SPAST, SPATA13, SPATA31C2, SPECC1, SPECC1L, SPEG, SPEN, SPIN1, SPRED1, SPRED2, SPSB1, SPSB3, SRC, SRCIN1, SRD5A3, SREBF1, SRFBP1, SRSF1, SRXN1, SSR2, ST3GAL2, ST6GAL1, ST6GAL2, STAC2, STAM, STAT3, STAT5B, STAU1, STAU2, STIM2, STK10, STK35, STMN3, STOX2, STRADA, STRIP1, STRN, STT3B, STX6, STXBP2, SUCO, SULT2B1, SUPT4H1, SUPT7L, SURF4, SV2B, SWSAP1, SYF2, SYNCRIP, SYNGR1, SYNPO, SYPL1, SZRD1, TAC4, TACC1, TACR2, TADA1, TAF1, TAF5, TAGLN, TAGLN2, TANC1, TASOR2, TBC1D20, TBCD, TBCEL, TBL1XR1, TBP, TCAF1, TCF3, TCF4, TCF7, TCF7L2, TDG, TEAD1, TEAD4, TENM3, TENT4A, TENT4B, TENT5B, TES, TET3, TEX2, TEX44, TFAM, TFAP2C, TFDP2, TFEB, TGFB3, TGIF1, THAP1, THAP8, THBS1, TIAL1, TIAM2, TIGD2, TIGD4, TIMM13, TIMP3, TINAGL1, TINF2, TIPARP, TLCD5, TLE2, TLE3, TLE6, TMBIM1, TMCC2, TMEM123, TMEM143, TMEM163, TMEM165, TMEM168, TMEM181, TMEM184B, TMEM185B, TMEM192, TMEM201, TMEM222, TMEM33, TMEM39B, TMEM50A, TMEM51, TMEM52, TMEM53, TMEM59L, TMEM63A, TMEM65, TMEM98, TMTC2, TMX4, TNFRSF11A, TNFRSF1B, TNFRSF6B, TNK2, TNKS2, TNPO1, TNPO2, TNRC18, TOB1, TOM1L1, TOM1L2, TOP1, TOP2B, TOP6BL, TP53INP2, TPBGL, TPM1, TRAF6, TRAPPC12, TRAPPC4, TRAPPC9, TRIB2, TRIM28, TRIM29, TRIM33, TRIM37, TRIM41, TRIM56, TRIM8, TRIOBP, TRIP12, TRMT2A, TRUB1, TSC22D1, TSHZ3, TSKU, TSPAN13, TSPAN17, TSPEAR, TTC38, TTC7A, TTC8, TTYH3, TUBB2B, TUBB4B, TUBGCP5, TVP23A, TXN2, TXNDC11, TXNDC17, TYK2, UACA, UBA52, UBASH3B, UBE2D2, UBE2E1, UBE2I, UBE2J1, UBE2N, UBE2Q2, UBE2T, UBE3A, UBIAD1, UBN2, UBQLN1, UBR4, UBTF, UBXN2A, UGP2, UHRF1, ULK1, UMAD1, UMPS, UNK, UNKL, UPF3A, USE1, USP1, USP19, USP22, USP3, USP31, USP34, USP36, USP48, USP6NL, USP9X, UTP18, UTS2R, UVRAG, UXS1, UXT, VAMP1, VAPA, VARS2, VASP, VEGFA, VEZF1, VGLL4, VIPR1, VPS13C, VPS37B, VPS54, VWA1, VWCE, WAPL, WDR12, WDR17, WDR38, WDR5, WDR6, WDR76, WDR91, WDSUB1, WHRN, WIPF2, WNT11, WNT5A, WSB1, XPO1, XRN2, XXYLT1, YAF2, YBX2, YPEL5, YTHDF1, YWHAQ, YWHAZ, YY1, YY1AP1, ZBED11, ZBP1, ZBTB21, ZBTB38, ZBTB4, ZBTB43, ZBTB48, ZBTB7A, ZBTB7B, ZBTB8B, ZC3H4, ZC3H6, ZCCHC3, ZDHHC13, ZFAND2B, ZFAND3, ZFHX3, ZFP1, ZFP36L1, ZFPM1, ZHX1, ZHX2, ZHX3, ZKSCAN1, ZKSCAN5, ZMAT1, ZMIZ1, ZMYND19, ZNF135, ZNF211, ZNF248, ZNF251, ZNF280D, ZNF281, ZNF292, ZNF324, ZNF33A, ZNF428, ZNF43, ZNF441, ZNF443, ZNF451, ZNF469, ZNF48, ZNF503, ZNF513, ZNF516, ZNF524, ZNF557, ZNF563, ZNF567, ZNF579, ZNF582, ZNF583, ZNF589, ZNF609, ZNF623, ZNF624, ZNF653, ZNF668, ZNF687, ZNF70, ZNF703, ZNF706, ZNF726, ZNF74, ZNF746, ZNF747, ZNF775, ZNF783, ZNF799, ZNF805, ZNF816-ZNF321P, ZNF823, ZNF827, ZNF829, ZNF83, ZNF837, ZNF84, ZNF850, ZNF862, ZNRF3, ZSCAN22, ZSCAN9, ZSWIM4, ZSWIM6, ZSWIM8, ZYG11A

Column: 41467_2019_12125_MOESM7_ESM.xlsx-Normal_435_TCF7_rep1_sorted_pea-Gene_Name
Caption: control and BRCA mutation carriers (Fig. 3a, b, Supplementary Fig. 2b, and Supplementary Data **5**)  Supplementary Data 5
Genes (117): ACVR1C, ALG9, AOPEP, AP3M1, ARID3B, ARNT, ARPP19, ATR, AXIN2, BCAS4, BHLHA9, C2CD4A, CD2BP2, CD7, CDK5R1, CEP63, CIMIP1, CKS1B, COL18A1, CRABP2, CTIF, DVL3, DYNC2I2, EDN2, EEF1D, EIF2B4, FAM76B, FDX1, FEZF2, FOSL2, FOXK1, FOXP1, FZD9, HAUS8, HINT3, HRH1, KDM7A, KLF4, MED1, MICOS10, MINDY2, MLLT6, MSX1, MYCL, MYO1D, NCF4, NCK1, NCOR2, NELFCD, NKD1, NKX1-1, NOG, NOTUM, NR4A1, NRBP1, NTMT1, OAZ2, OBP2B, OGDH, PAAF1, PDE4DIP, PDIA4, PDLIM4, PHOSPHO1, PLEKHA8, PRP4K, PSD3, PSRC1, PTPRG, PYGO1, RAB3D, RBM6, RCC2, SAMD9, SLC25A10, SLC30A1, SLC3A2, SMIM29, SMPD3, SMURF2, SOX14, SP5, SP8, SPEN, SRCIN1, SRSF1, SSR2, STXBP2, SUPT4H1, TACC1, TCF7, TEAD1, TEX44, TGIF1, TMEM123, TMEM192, TMEM222, TMEM98, TRIM8, TTC8, UQCRHL, UXT, WNT11, XXYLT1, YAF2, ZBTB38, ZFHX3, ZNF213, ZNF441, ZNF503, ZNF563, ZNF703, ZNF775, ZNF823, ZNF829, ZNRF3, ZSCAN9
